Gene lists read by software from the paper's tables and supplementary files (Rummagene). Names were converted to human gene symbols, whatever the organism studied; row order is not kept.

Genes (6): SENP1, SENP2, SENP3, SENP6, SUMO1, SUMO4
Column: fphar-13-800810.nxml--SUMO_proteins_or_enzymes
Caption: will elaborate on the SUMOylation of transcriptional factors and key mediators in renal fibrosis (**Table 1**)  The SUMOylation of transcription factors and key mediators in renal fibrosisSUMO2/3SENP1SUMO1SUMO1 and SUMO2/3E3SUMO4SENP6SENP3SENP2

Paper: PMC8931477
